Paper: PMC10897849
Source: Rummagene, which extracts columns of genes from supplementary tables. Genes are given as human symbols even where the study used another organism, and not in the table's order.

Column: mmc2.xlsx-Supplementary_Table_1-Unnamed_8
Genes (23): AGRN, CDH5, CHDH, CRYGC, ESAM, F11R, FN1, GRN, MPZ, NAMPT, NCAM1, OCLN, PECAM1, PROS1, PTN, PTPRM, SEMA3F, TNF, TNFSF12, TNFSF13B, VEGFA, VSIR, VTN

Column: mmc2.xlsx-Supplementary_Table_2-Unnamed_8
Genes (24): AGRN, APP, CALCR, CDH5, CHDH, CRYGC, ESAM, F11R, FN1, GRN, MPZ, NAMPT, NCAM1, OCLN, PECAM1, PROS1, PTN, PTPRM, SEMA3F, TNF, TNFSF12, TNFSF13B, VEGFA, VTN
